Paper: PMC12652429
Gene lists read by software from the paper's tables and supplementary files (Rummagene). Names were converted to human gene symbols, whatever the organism studied; row order is not kept.

Column: foods-14-03924.nxml-Table_2-Feature
Genes (10): ATP5PF, F10, F11, F12, F2, F3, F5, F7, F8, F9
